Source: Rummagene, which extracts columns of genes from supplementary tables. Genes are given as human symbols even where the study used another organism, and not in the table's order.

Genes (1386): A2M, A2ML1, AADAC, ABCA12, ABHD17C, ABI3, ABO, ACAP1, ACOT11, ACP5, ACRBP, ADA2, ADAM15, ADAMTS10, ADAP2, ADCY4, ADCY5, ADGRE1, ADGRE2, ADGRE3, ADGRF1, ADGRF5, ADGRG3, ADGRL4, ADORA2B, ADPGK, ADPRH, ADPRHL1, ADRA2C, ADRB2, AGAP2, AGMO, AGR2, AGR3, AHNAK2, AIF1, AK4, AKAP1, AKAP5, AKAP7, AKNA, AKR1B1, AKR1B10, AKR1C4, AKR7A3, ALDH3A1, ALDH3B1, ALOX5AP, ALPG, ALPI, ALPP, AMDHD2, AMN, AMPD3, ANG, ANKDD1A, ANKRD13A, ANKRD22, ANKRD33B, ANKS4B, ANLN, ANXA10, ANXA13, AOAH, AOC1, AOC2, AP1B1, AP1S2, APBA2, APBB1IP, APLF, APLNR, APOBEC1, APOBEC3H, APOBR, APOC1, APOC3, APOE, AQP5, ARAP1, AREG, ARFGEF3, ARHGAP11A, ARHGAP15, ARHGAP17, ARHGAP22, ARHGAP24, ARHGAP25, ARHGAP28, ARHGAP29, ARHGAP30, ARHGAP31, ARHGAP32, ARHGAP4, ARHGAP9, ARHGDIB, ARHGEF16, ARHGEF6, ARID5A, ARL11, ARL14, ARRB2, ART4, ASAH1, ASAP2, ASGR1, ASL, ASPHD1, ATG16L2, ATOH8, ATP2C2, ATP6V1B2, ATP8B4, AURKA, B3GNT3, BAALC, BACH2, BAIAP2, BAIAP2L1, BAIAP2L2, BASP1, BATF3, BCAR3, BCAS1, BCL11A, BCL2, BCL2A1, BCL2L1, BCL2L11, BCL2L14, BCL6B, BCL7A, BCO1, BEND5, BEST1, BIN2, BLACAT1, BLZF1, BMF, BMP2K, BTG1, BTK, BTN2A2, BZW2, C16orf86, C19orf38, C1GALT1, C1QA, C1QB, C1QC, C1orf116, C1orf162, C1orf210, C1orf226, C1orf54, C21orf91, C2CD2, C3AR1, C4BPB, C6orf132, C6orf62, C8orf58, C9orf152, C9orf72, CA13, CA14, CA9, CABLES1, CALHM3, CALHM6, CAMK1, CAMK1D, CAMK2N1, CANT1, CAPN2, CAPN5, CAPN8, CAPN9, CARD8, CARD9, CARMIL1, CASP1, CASS4, CCDC160, CCDC69, CCL21, CCL3L3, CCL4, CCL4L2, CCL5, CCM2L, CCNB1, CCND1, CCNE1, CCNP, CCR1, CCR2, CCR5, CD101, CD163, CD164L2, CD180, CD1D, CD2, CD244, CD247, CD300A, CD300C, CD300E, CD300LB, CD300LF, CD33, CD36, CD37, CD3D, CD3E, CD3G, CD4, CD40, CD48, CD52, CD53, CD5L, CD6, CD72, CD74, CD81, CD83, CD84, CD86, CDC25C, CDC42BPA, CDC6, CDH16, CDH17, CDH23, CDH4, CDHR2, CDHR5, CDKN3, CDS1, CEACAM1, CEACAM21, CEACAM4, CEACAM5, CEACAM6, CEBPA, CEBPG, CELF2, CELSR3, CEMIP, CENPF, CEP55, CERS4, CFAP68, CGB3, CGB5, CGN, CHEK1, CHFR, CHI3L2, CHIT1, CHP2, CHRNA5, CHRNE, CHST2, CIITA, CIMIP2C, CISH, CKB, CKMT1A, CKMT1B, CKS1B, CLCA4, CLCN7, CLDN12, CLDN18, CLEC12A, CLEC2B, CLEC4E, CLEC7A, CLIC2, CLN8, CLRN3, CMBL, CMKLR1, CMTM2, CMTM8, CNDP2, CNKSR3, CNNM1, CNNM4, CNPY3, COL17A1, COLGALT2, CORO1A, CORO2A, CORO2B, CORO7, CPA4, CPAMD8, CPD, CPM, CPVL, CRACR2B, CREB3L1, CREB5, CREG2, CROCC, CRTAM, CRYAB, CRYBB1, CSF1, CSF1R, CSF2RA, CSF2RB, CSF3R, CTNND2, CTSE, CTSS, CX3CR1, CXCL1, CXCL6, CXCR1, CXCR4, CXCR6, CXXC1, CYB561A3, CYB5R4, CYBB, CYBC1, CYFIP2, CYP2C18, CYP2C9, CYP3A4, CYP4F3, CYRIA, CYSTM1, CYTH4, CYTIP, DAB2, DCLK1, DDC, DDHD1, DENND3, DENND4B, DENND5A, DGLUCY, DIAPH3, DIRAS1, DKK4, DMBT1, DNAH2, DNAJA4, DNAJC5B, DOCK10, DOCK11, DOCK2, DOCK8, DOK1, DOK2, DOK3, DOK4, DPEP2, DRAM2, DRC11, DSC3, DSE, DTL, DTNA, DTX1, DUOXA1, DUSP22, DYSF, EBF1, EBI3, ECHDC3, ECT2, EEF1AKMT4, EFNA3, EFNA5, EFNB2, EIF6, ELFN2, ELMO3, ELOVL5, ELOVL6, EML2, EMP2, ENG, ENTPD8, EOMES, EPB41L2, EPHA10, EPHA2, EPHB3, EPHX4, EPS8L3, ERBB3, EREG, ERG, ERN2, ESRP1, ETV4, EVI2A, EVI2B, EVL, EVPL, EXOC3L1, EXPH5, F12, F5, FABP1, FABP2, FABP3, FABP6, FADS3, FAM110B, FAM124A, FAM3D, FAM78A, FASLG, FBXO10, FCER1G, FCGR2B, FCGR3A, FCGR3B, FCHSD2, FCRL6, FCRLB, FERMT1, FERMT3, FES, FGD2, FGD3, FGF12, FGFBP1, FGR, FHDC1, FHL2, FHOD1, FIBCD1, FIG4, FIGN, FILIP1L, FKBP1C, FKBP4, FLCN, FLI1, FLT3, FLT4, FLVCR2, FMNL1, FMNL2, FMNL3, FNBP1, FOXA1, FOXA3, FOXM1, FOXO1, FOXQ1, FPR1, FPR2, FRAT1, FRMD4A, FTCDNL1, FUOM, FUT2, FUT7, FXYD3, FXYD4, FYB1, GAA, GAB3, GALE, GALNT12, GALNT16, GALNT5, GAPT, GBGT1, GBP1, GCA, GCNT3, GDA, GDPD5, GFPT1, GFUS, GGA2, GGTA1, GIMAP1, GIMAP4, GIMAP7, GIMAP8, GJB3, GJB5, GJC2, GLB1L2, GLDN, GLIPR1, GLIPR2, GM2A, GMFG, GNB4, GNG11, GNG7, GNGT2, GOLM1, GOLPH3L, GOLT1A, GPAM, GPC2, GPCPD1, GPR176, GPR183, GPR34, GPR65, GPRC5A, GPRC5C, GPRC5D, GPRIN3, GPSM2, GPSM3, GRAMD2A, GRAP, GRB2, GREB1L, GRK3, GRTP1, GSKIP, GSTO2, GUCY1A2, GYPC, GZMA, GZMH, GZMM, H1-2, H2AC25, H2AC6, H2BC11, H2BC12, H2BC21, H2BC26, H2BC4, H2BC5, H4C9, HAAO, HAPLN1, HAVCR2, HCK, HCLS1, HCST, HK3, HLA-DMA, HLA-DMB, HLA-DOA, HLA-DPA1, HLA-DPB1, HLA-DQA2, HLA-DQB2, HLA-DRA, HLA-DRB1, HLA-DRB5, HLX, HMBOX1, HMGA1, HMGCS2, HMOX1, HNF4A, HNRNPA1L3, HOMER3, HOXA10, HOXA3, HOXA5, HOXC10, HR, HSPA12A, HSPA12B, HSPB8, HSPBAP1, HSPD1, HSPE1, HTR1D, HTRA4, HVCN1, ICA1, ICAM1, ID1, IDH2, IFFO1, IFNGR1, IFNLR1, IGSF6, IHH, IKZF1, IL10RA, IL12RB1, IL15, IL17RE, IL18BP, IL18RAP, IL1B, IL20RB, IL21R, IL27RA, IL32, IL34, IL3RA, IL4I1, IL4R, INAVA, IPCEF1, IQANK1, IQGAP3, IRF5, IRX5, ITGA1, ITGA3, ITGA4, ITGA6, ITGAE, ITGAL, ITGAM, ITGAX, ITGB2, ITGB4, ITIH5, ITPKB, ITPR2, ITPRIPL1, JAK3, JAML, JARID2, JPH1, KANK3, KATNAL2, KBTBD8, KCNAB1, KCNAB2, KCNAB3, KCNE3, KCNJ14, KCNJ5, KCNK1, KCNK13, KCNN4, KCP, KDELR2, KDM2B, KEL, KIF14, KIF17, KIF26A, KIF4A, KISS1, KLC4, KLF5, KLF8, KLHL36, KLHL5, KLHL6, KLK10, KLK11, KLK6, KLRB1, KLRG1, KRABD3, KRT13, KRT15, KRT16, KRT19, L3HYPDH, L3MBTL4, LAD1, LAIR1, LAMA3, LAPTM5, LAT2, LBH, LCP1, LCP2, LDB2, LDLRAD1, LEF1, LEMD1, LETM2, LGALS4, LGALS9, LHFPL7, LILRA1, LILRA2, LILRA4, LILRA5, LILRA6, LILRB1, LILRB2, LILRB3, LILRB4, LIMD1, LIMD2, LIMS2, LIPA, LIPH, LMTK2, LONRF1, LOXL3, LPCAT4, LPXN, LRMDA, LRP5, LRRC1, LRRC25, LRRC31, LRRC55, LRRC66, LRRC8C, LRRN2, LSP1, LST1, LTB, LY6D, LY86, LY96, LYL1, LYN, M1AP, MAB21L4, MAL2, MALT1, MAN2B1, MANEAL, MANSC1, MAP3K14, MAP3K3, MAP3K8, MAP4K1, MAP7D3, MAPK3, MARCHF1, MARCKS, MARVELD3, MATK, MBOAT2, MCOLN1, MCOLN2, MCU, MDGA1, ME2, MECOM, MEF2C, MERTK, MET, MFNG, MFSD12, MFSD2A, MICAL1, MICU3, MISP, MKNK1, MLPH, MMD, MMEL1, MMP1, MMP3, MNDA, MOB3A, MOB3B, MOGAT2, MOGAT3, MOK, MPEG1, MPP1, MPZL2, MROH6, MS4A14, MS4A4E, MS4A6A, MS4A7, MS4A8, MSL3, MSLN, MSN, MST1R, MUC1, MUC13, MUC2, MUC4, MUC5AC, MUC5B, MUCL3, MXD4, MYEOV, MYH9, MYL4, MYO1A, MYO1F, MYO1G, MYO5A, MYO9B, MYOZ1, N4BP2L1, NAGK, NAPRT, NATD1, NBPF14, NCF1, NCF2, NCF4, NCKAP1L, NDST1, NEBL, NECAP2, NEK2, NES, NFAM1, NFATC1, NFKBIA, NFKBIE, NGEF, NHERF4, NIN, NIPSNAP3B, NKAPL, NKG7, NLRC4, NLRP3, NMU, NMUR1, NOD2, NOTCH2, NPAS2, NPC1L1, NPL, NQO1, NR2F6, NRGN, NRROS, NSMAF, NT5DC3, NUDT15, NUP62CL, NXF1, ODAD1, ODR4, OGFRL1, OMP, ONECUT3, ORAI2, OSBPL11, OSCAR, OSTM1, OTX1, OVOL1, OVOL2, OXER1, P2RX7, P2RY12, P2RY13, P2RY6, PACS1, PADI1, PADI2, PAEP, PAICS, PAK4, PALD1, PAPLN, PARVG, PBK, PCDH1, PCDH12, PCDH17, PCED1B, PCK1, PDCD1LG2, PDCD2L, PDE11A, PDE1B, PDE6B, PDE6G, PDE7A, PDXDC1, PEAK3, PET117, PFAS, PGAP4, PHF11, PHF21A, PHGR1, PHKA1, PHLDA2, PHLDB2, PHOSPHO1, PHTF2, PI3, PIK3AP1, PIK3CD, PIK3CG, PIK3IP1, PIK3R5, PIK3R6, PILRA, PINLYP, PIP4K2C, PITX1, PKNOX2, PKP3, PLA2G10, PLA2G4C, PLA2G4F, PLA2G7, PLAAT2, PLB1, PLCB2, PLCD3, PLD4, PLEK, PLEKHA6, PLEKHO1, PLEKHO2, PLK1, PLS1, PLXNA2, PLXNC1, PNLDC1, PNMA8B, PNPLA6, PNRC1, POC1A, PON3, POU2F2, PPL, PPM1F, PPM1M, PPP1R14D, PPP1R18, PPP1R1C, PPP1R36, PPP1R9B, PPP2R2C, PPP3CC, PPT1, PRAG1, PRAM1, PRELID2, PRELID3B, PREX1, PRF1, PRICKLE1, PRKAR2B, PRKCI, PRR15, PRR15L, PRR33, PRSS12, PRSS3, PRSS33, PSAP, PSCA, PSTPIP1, PSTPIP2, PTAFR, PTCH2, PTGES, PTGS1, PTK6, PTPN6, PTPN7, PTPRC, PXMP2, PYGB, PYY, QKI, QSOX1, RAB25, RAB26, RAB27B, RAB3D, RAB3IL1, RAB40B, RAB8B, RAPGEF1, RAPGEFL1, RASAL1, RASAL3, RASGRP1, RASGRP3, RASGRP4, RASL10A, RASSF2, RASSF4, RBM6, RCSD1, REG4, RELB, RELT, RENBP, REPS2, RERG, RFTN1, RGL1, RGS18, RGS19, RHBDL1, RHBDL2, RHCG, RHOG, RHOQ, RIBC2, RIN1, RIN3, RIPOR3, RIPPLY3, RNASE6, RNASEK, RNF122, RNF128, RNF130, RNF144B, RNF146, RNF166, RNF175, RNF183, RNF223, RNF39, RNF43, RNFT1, ROBO3, ROBO4, RSPH1, RSPH9, RUBCNL, RUSC1, S100A10, S100A14, S100A16, S100A2, S100A5, S100A6, S100A9, S100P, S1PR5, SACK1A, SACK1D, SACK1E, SACK1H, SACS, SAMHD1, SAMSN1, SAPCD2, SASH3, SAT1, SATB1, SBK1, SCARF1, SCCPDH, SCEL, SCIMP, SDC1, SDC3, SDR16C5, SEMA4A, SEMA4D, SEMA4G, SEMA6A, SEPTIN1, SEPTIN6, SERPINB5, SETMAR, SFMBT2, SFN, SGPP1, SGSH, SH2B3, SH2D3C, SH3BGRL, SH3BGRL2, SH3RF2, SHANK3, SHH, SHISAL2A, SHROOM1, SI, SIGLEC1, SIGLEC10, SIGLEC7, SIGLEC9, SIM2, SIPA1, SIRPA, SIRPB2, SKA3, SLA, SLAMF8, SLC10A5, SLC15A3, SLC16A6, SLC1A3, SLC1A5, SLC25A30, SLC27A2, SLC28A2, SLC2A5, SLC2A6, SLC35A2, SLC35C1, SLC35D2, SLC37A2, SLC39A4, SLC43A2, SLC44A4, SLC47A1, SLC4A11, SLC50A1, SLC5A1, SLC6A14, SLC6A8, SLC7A11, SLC7A4, SLC9A2, SLC9A4, SLC9A9, SLCO1B3, SLCO2B1, SLCO4A1, SLPI, SLURP1, SMAD6, SMAGP, SMIM22, SMIM32, SMIM5, SNAI3, SNCAIP, SNN, SNORC, SNX10, SNX20, SOCS1, SOWAHD, SOX13, SOX17, SOX21, SP5, SPACA4, SPAG4, SPATA13, SPC25, SPDEF, SPECC1, SPI1, SPIB, SPINK5, SPINT2, SPIRE2, SPMIP6, SPN, SPSB4, SPTSSB, SRGN, SRPK1, SSR4, SSTR1, ST6GALNAC1, ST8SIA4, STAB1, STAC3, STARD10, STARD8, STARD9, STAT4, STAT5A, STEAP1, STEAP2, STK17A, STK39, STX11, STX1A, STX1B, STX3, STX7, STYK1, SUSD6, SV2B, SWAP70, SYK, SYPL2, SYT13, SYT8, TACC1, TACC2, TAGAP, TAMALIN, TASL, TBC1D10C, TBC1D4, TBC1D9, TBX15, TBXA2R, TBXAS1, TCF21, TCF7L1, TDRD10, TFEC, TFF1, TFF2, TFF3, TGIF2, THEM6, THEMIS, THEMIS2, TIA1, TIFA, TINAG, TIPE2, TLCD1, TLR1, TLR2, TLR4, TLR6, TLR7, TLR8, TM4SF18, TM4SF5, TM6SF1, TM9SF3, TMC7, TMC8, TMED3, TMEM106A, TMEM131L, TMEM140, TMEM150C, TMEM151A, TMEM170B, TMEM238, TMEM255A, TMEM26, TMEM268, TMEM270, TMEM273, TMEM38A, TMEM45B, TMEM82, TMEM92, TMIGD2, TMPRSS3, TMPRSS4, TMSB4X, TMT1B, TMX3, TNF, TNFAIP2, TNFAIP3, TNFAIP8, TNFRSF1B, TNFRSF4, TNFRSF8, TNFRSF9, TNFSF12, TNFSF13B, TNFSF14, TNFSF8, TNS4, TOB1, TOR1B, TOX3, TP73, TPP1, TPSAB1, TPSB2, TPX2, TRAF1, TRAF3, TRAF3IP3, TREML1, TRIB2, TRIM10, TRIM15, TRIM29, TRIM31, TRIM61, TRIM7, TRIP13, TRNP1, TRPM2, TRPV2, TSPAN1, TSPAN8, TTC22, TTLL12, TTYH2, TUBB4A, TUBB4B, TUFT1, TXN, TYK2, TYMP, TYROBP, UAP1L1, UBASH3A, UBASH3B, UBE2C, UBE2E2, UBE2S, UBE2T, UBXN10, UCP2, UGT1A1, UGT1A10, UGT8, UNC119, USH1C, USHBP1, VASH1, VASH2, VAV3, VCAM1, VEGFD, VENTX, VILL, VIM, VIPR1, VNN2, VSIG1, VSIG2, VSTM2L, WAS, WASF3, WDFY2, WDFY4, WDR81, WDR91, WFDC10B, WIPF1, WNK4, WT1, XDH, XK, XKR9, YPEL1, ZAP70, ZBTB46, ZC3H12D, ZDHHC9, ZEB2, ZFP28, ZFP3, ZFP69, ZFP82, ZG16B, ZIC2, ZIK1, ZKSCAN7, ZMIZ1, ZNF100, ZNF124, ZNF135, ZNF154, ZNF18, ZNF22, ZNF300, ZNF333, ZNF385A, ZNF418, ZNF43, ZNF431, ZNF486, ZNF488, ZNF518B, ZNF559, ZNF582, ZNF626, ZNF667, ZNF671, ZNF677, ZNF682, ZNF684, ZNF71, ZNF727, ZNF737, ZNF738, ZNF763, ZNF835, ZNF879, ZNF93, ZP3
Column: 41598_2025_10847_MOESM4_ESM.xlsx-Sheet1-DEGs_of_TCGA-PAAD_cohort

Genes (871): A1CF, A2ML1, ABAT, ABCA10, ABCA12, ABCA5, ABHD17C, ACADL, ACSL5, ACTA2, ACTN1, ADAM12, ADAM19, ADAM28, ADAM9, ADAMTS1, ADAMTS12, ADAMTSL3, ADGRF1, ADGRG6, ADGRV1, ADH1A, ADH1B, ADH1C, ADHFE1, ADIPOQ, AEBP1, AFAP1, AGMO, AGR2, AGR3, AHNAK2, AHR, AK4, AKAP7, ALB, ALDH1A1, ALDH1L2, ALDOC, ALKAL2, ALOX5AP, AMBP, AMY2B, ANGPT2, ANGPTL1, ANKEF1, ANKRD22, ANKRD50, ANKRD62, ANLN, ANO5, ANOS1, ANPEP, ANTXR1, ANXA1, ANXA10, ANXA2, ANXA3, AOX1, AP1S3, AP3M2, APOH, APOL1, AQP1, AQP12B, AQP8, AREG, ARHGAP42, ARHGDIG, ARL14, ARL4C, ARPC1B, ARSL, ASAP2, ASPM, ASPN, ATP2C2, ATP8A1, ATRNL1, AZGP1, B3GNT3, B3GNT5, BACE1, BAIAP2L1, BCAS1, BCL2L1, BCL2L15, BEX1, BGN, BHLHA15, BHLHE40, BICD1, BIRC3, BMAL2, BNIP3, BPIFB1, BRSK2, BST2, BTG2, BUB1, C1GALT1, C1QTNF3, C1orf116, C2CD4B, C5, C6, C7, CA9, CACNB3, CALHM5, CALU, CAMK2N1, CAP1, CAPG, CAPN2, CAPN9, CAPRIN2, CARD11, CATSPERB, CBS, CCDC110, CCDC141, CCDC69, CCL18, CCL2, CCL20, CCN4, CCNA2, CCNB1, CCNB2, CD109, CD36, CD55, CD82, CD9, CDA, CDC6, CDCP1, CDH11, CDH17, CDH2, CDH3, CDHR2, CDK1, CEACAM5, CEACAM6, CEL, CELA2A, CELA2B, CELA3A, CELA3B, CELSR1, CENPF, CENPI, CENPK, CEP170, CEP55, CERS4, CFAP221, CFTR, CHAD, CHGA, CHGB, CHRDL1, CHRM3, CHST9, CKMT1B, CKS2, CLDN12, CLDN18, CLDN4, CLIC1, CLIP4, CLPS, CLU, CNKSR3, COL10A1, COL11A1, COL12A1, COL17A1, COL1A1, COL1A2, COL3A1, COL4A1, COL4A2, COL5A1, COL5A2, COL6A3, COMP, CORIN, CORO2A, COXFA4L3, CP, CPA1, CPA2, CPB1, CRABP2, CRAT, CST1, CST2, CTH, CTHRC1, CTNND2, CTRB2, CTRC, CTSB, CTSE, CTSK, CTTN, CTTNBP2, CUZD1, CXCL10, CXCL12, CXCL14, CXCL5, CYB5A, CYP24A1, CYP2C18, CYP2C19, CYP2S1, CYP3A5, DCBLD1, DCBLD2, DCDC2, DDX60, DDX60L, DGKH, DHRS9, DKK1, DLGAP5, DMBT1, DNASE1, DNTTIP1, DOCK5, DPEP1, DPP10, DPT, DPY19L1, DPYSL3, DSC3, DSG2, DSG3, DTL, DUOX2, ECHDC3, ECI2, ECM1, ECT2, EDIL3, EDNRA, EFNA5, EFNB2, EGF, EGLN3, EHF, ELAPOR1, EMCN, ENO1, ENO2, ENPP1, ENTPD1, ENTPD3, EPHA2, EPHA4, EPHX1, EPHX2, EPS8, EPS8L3, EPSTI1, EPYC, ERBB4, ERN2, ERO1A, ERO1B, ERP27, ESM1, ETV1, EZR, F11, F2R, F5, F8, FABP4, FAM177B, FAM3B, FAP, FAT1, FBN1, FBXO32, FBXW12, FCGR3A, FER1L6, FERMT1, FGD6, FGL1, FHL2, FKBP11, FLNA, FLNB, FLRT2, FN1, FNDC1, FOSB, FOXQ1, FRMD6, FRRS1, FUT2, FUT3, FXYD3, G6PC2, GABRP, GALE, GALNT5, GAMT, GAPDH, GAS2, GATA4, GATM, GBP1, GBP3, GBP4, GC, GCNT3, GCNT4, GDA, GIPC2, GJB2, GLS2, GMNN, GNA15, GNMT, GOLM1, GP2, GPC3, GPHA2, GPNMB, GPR87, GPRC5A, GPSM2, GPT2, GPX2, GPX8, GRB10, GRB14, GREB1L, GREM1, GRPR, GSDMC, GSTA1, GSTA2, GUCA1C, H1-5, H2AC13, H2BC14, H2BC21, H3C10, H3C11, H4C8, HBB, HEPH, HILPDA, HK2, HKDC1, HMCN1, HOMER2, HOXB3, HOXB5, HOXB6, HPGD, HPN, HSD17B6, HTRA3, IAPP, ID1, IDO1, IFI27, IFI44, IFI44L, IFI6, IGF1, IGF2BP2, IGF2BP3, IGFBP2, IGFBP3, IGFBP5, IGFL2, IL18, IL1A, IL1R2, IL1RAP, IL1RN, IL20RB, IL22RA1, IL2RG, IL6, INF2, INHBA, INPP4B, IRAK3, IRF6, ITGA11, ITGA2, ITGA3, ITGAV, ITGB4, ITGB5, ITGB6, ITGB8, ITGBL1, ITIH4, ITPR3, JUP, KCND2, KCNJ16, KCNK1, KCNN4, KIF14, KIF1A, KIF23, KIF26B, KLB, KLF5, KLK1, KLK6, KLK7, KLKB1, KNL1, KRT16, KRT17, KRT19, KRT23, KRT6A, KRT6B, KRT7, KRT8, KSR1, LAD1, LAMA3, LAMA4, LAMB3, LAMC2, LAMP5, LCN2, LDAF1, LDHA, LEF1, LEMD1, LGALS1, LGALS2, LGALS3, LGALS3BP, LGALS4, LGR5, LIF, LIFR, LIPH, LMO3, LMO7, LONRF2, LOX, LOXL2, LPAR3, LPCAT2, LPCAT4, LRIG1, LRRC15, LRRN1, LTBP1, LUM, LY6E, LYVE1, LYZ, MACC1, MAL2, MALL, MAP4K4, MAT1A, MATN3, MBOAT2, MCU, MELK, MET, MFAP2, MFAP5, MGLL, MICAL2, MINDY2, MISP, MKI67, MKNK1, MLPH, MMP1, MMP11, MMP12, MMP13, MMP14, MMP2, MMP7, MMP9, MMRN1, MOXD1, MPV17L, MPZL2, MRC1, MSLN, MSMO1, MST1R, MT1F, MT1G, MT1H, MT1M, MTMR11, MUC1, MUC13, MUC15, MUC16, MUC17, MUC3A, MUC4, MUC5B, MUCL3, MX1, MX2, MXD1, MXRA5, MYC, MYEF2, MYEOV, MYO1E, MYOF, MYRIP, NCAPG, NCF2, NDNF, NECTIN4, NEK2, NET1, NFIB, NIBAN1, NMU, NMUR2, NOX4, NPC1, NPR3, NQO1, NR4A1, NR4A2, NR5A2, NREP, NRG4, NTRK2, NUAK1, NUCB2, NUF2, OAS1, OAS2, OAS3, OCIAD2, OGN, OLFML2B, OLR1, ONECUT1, OR10G9, OR4D5, OR8D4, OSBPL10, P2RX1, P3H2, P4HA1, PABPC4, PADI1, PAH, PAIP2B, PAK3, PALLD, PARM1, PARP4, PARP9, PBX1, PCDH7, PCDHB5, PCSK1, PDCD4, PDE3B, PDE8B, PDGFC, PDGFD, PDGFRB, PDIA2, PDK4, PDLIM7, PDZK1, PERP, PEX5L, PGA3, PGK1, PGM2L1, PHGDH, PHYHIPL, PI3, PIGR, PKHD1, PKM, PLA2G10, PLA2G1B, PLA2G7, PLA2R1, PLAAT4, PLAAT5, PLAC8, PLAT, PLAU, PLAUR, PLEC, PLEK2, PLK1, PLPP4, PLS1, PLS3, PLTP, PLXDC2, PM20D1, PMEPA1, PNLIP, PNLIPRP1, PNLIPRP2, POF1B, POGLUT2, POSTN, PPEF1, PPY, PRC1, PRDM1, PRDX4, PRKAR2B, PRKCI, PRLR, PROX1, PRR11, PRR5L, PRSS1, PRSS2, PRSS3, PSAT1, PTPN12, PTPRR, PTTG1IP, PXDN, PYGB, RAB23, RAB25, RAB26, RAB31, RAB3C, RACGAP1, RAI14, RAP1GAP, RAPGEFL1, RASAL2, RBP1, RBPJL, REEP3, REG1A, REG1B, REG3A, REG3G, RETREG1, RGN, RGS2, RHPN2, RIC3, RNASE1, RNF128, RNF212, RRAS, RSAD2, RTKN2, RUNX2, RYR2, S100A10, S100A11, S100A14, S100A4, S100A6, S100P, SACK1B, SACK1D, SAMD9, SAMD9L, SCAMP5, SCG3, SCGN, SCIN, SCNN1A, SCTR, SDC1, SDC4, SDCBP2, SDK1, SEC11C, SEC14L2, SEC23A, SEL1L, SELENOP, SEMA3A, SEMA3C, SEMA6A, SEMA6D, SEMA7A, SERPINA4, SERPINA5, SERPINA6, SERPINB2, SERPINB3, SERPINB5, SERPINH1, SERPINI1, SERPINI2, SFN, SFRP2, SFRP4, SFRP5, SFTA2, SGPP2, SHCBP1, SHISAL2B, SIDT2, SKAP2, SLC11A1, SLC16A10, SLC16A12, SLC16A3, SLC16A4, SLC1A2, SLC20A1, SLC22A3, SLC25A15, SLC26A9, SLC2A1, SLC30A2, SLC30A8, SLC38A3, SLC39A10, SLC39A5, SLC39A8, SLC41A1, SLC43A1, SLC44A1, SLC4A11, SLC4A4, SLC5A3, SLC6A14, SLC6A16, SLC6A6, SLC7A11, SLC7A2, SLC9A2, SLC9B2, SLCO1B3, SLCO4A1, SLPI, SORBS2, SPARC, SPATS2L, SPINK1, SPOCK1, SPP1, SPRR1B, SPRR3, SQLE, SRPX2, SST, ST6GALNAC1, STEAP4, STIL, STK33, STYK1, SULF2, SULT1B1, SULT1C2, SV2B, SVEP1, SYBU, SYCN, TACSTD2, TANC2, TBC1D2, TBC1D30, TC2N, TCEA3, TCN1, TENT5C, TF, TFF1, TFF2, TFF3, TFPI2, TGFB2, TGFBI, TGFBR3, TGM2, THBS2, THY1, TIFA, TIMP1, TINAGL1, TLCD4, TMC5, TMC7, TMED6, TMEM131L, TMEM154, TMEM45A, TMEM45B, TMEM88, TMEM97, TMOD1, TMPRSS4, TMSB10, TMT1A, TNFAIP6, TNFRSF21, TNFSF4, TNIK, TNS4, TOP2A, TPM2, TPM4, TPST2, TPX2, TRHDE, TRIM16, TRIM29, TRIM31, TRIM59, TRPV6, TSPAN1, TSPAN15, TSPAN5, TSPAN7, TSPAN8, TTR, TUBA1C, TUFT1, UBE2T, UGT2A3, UGT2B11, UGT2B15, UNC79, USP2, VCAN, VDR, VEPH1, VILL, VIPR2, VLDLR, VNN1, VSIG1, VSIG2, VSNL1, VTCN1, WNK2, WNT2, WNT5A, XAF1, XBP1, XDH, ZC2HC1A, ZDBF2, ZG16B, ZNF185
Column: 41598_2025_10847_MOESM4_ESM.xlsx-Sheet1-DEGs_of_GSE-merged_cohort

Paper: PMC12254473 (part 1 of 4)
